Source: Rummagene, which extracts columns of genes from supplementary tables. Genes are given as human symbols even where the study used another organism, and not in the table's order.

Genes (673): AAK1, ABCA5, ABHD6, ACAP1, ACP2, ACSL3, AGAP1, AGAP2, ALG2, ALMS1, ALS2, ALS2CL, AMOT, AMPH, ANK2, ANKFY1, ANKRD13A, ANKRD27, ANKRD50, ANXA1, ANXA2, ANXA6, ANXA7, AP1AR, AP1B1, AP1G1, AP1S1, AP1S3, AP2M1, AP3M2, AP4M1, AP5B1, AP5Z1, APLP1, APLP2, APPL1, APPL2, ARAP1, ARAP2, ARF1, ARF3, ARF4, ARF6, ARFGAP1, ARFGAP3, ARFGEF1, ARFGEF2, ARL1, ARL4A, ARL4C, ARL5B, ARL8B, ARPC2, ARPC5, ARRB1, ARRB2, ARRDC1, ARRDC3, ASAP1, ATG12, ATG14, ATG16L1, ATG5, ATIC, ATP13A2, ATP6AP2, ATP6V0A1, ATP9A, BACE1, BAG6, BAIAP3, BBS1, BBS4, BDNF, BECN1, BICD1, BIN1, BLOC1S1, BLOC1S2, BLOC1S3, BMP6, BMX, BNIP2, C11orf24, C1orf210, C9orf72, CAPZB, CAV1, CBL, CC2D1B, CCDC22, CCDC93, CCZ1, CD151, CD2, CD2AP, CD63, CD82, CDC42, CDK5, CHMP1A, CHMP1B, CHMP2A, CHMP2B, CHMP3, CHMP4A, CHMP4B, CHMP4C, CHMP5, CHMP6, CHMP7, CLCN3, CLCN5, CLCN7, CLIC3, CLIC4, CLINT1, CLIP1, CLN3, CLN5, CLSTN1, CLTC, CMTM3, CMTM6, COG6, COG8, COMMD1, COMMD10, COMMD3, COMMD4, COMMD5, COMMD6, COMMD8, COMMD9, COPB1, CORO1A, CORO1C, CSTB, CTNS, CTSL, CTSS, CTTN, CUL3, DAB2, DENND10, DENND1A, DENND1C, DENND3, DERL1, DNAJC13, DNM1, DNM2, DRAM1, DTX3L, DUOX2, DYNC1LI1, DYNC1LI2, DYNLRB1, ECE1, EEA1, EGFR, EHBP1, EHD1, EHD2, EHD3, EHD4, EIPR1, ENTR1, EPG5, EPHA2, EPS15, EPS8, EXOC7, EXPH5, F8A1, F8A2, F8A3, FAM171A1, FAM20C, FAM91A1, FGD2, FGD5, FGF21, FIG4, FKBP15, FMNL2, FMNL3, FPR1, FSCN1, FYCO1, FYN, GAP43, GAPVD1, GBF1, GCC2, GDI1, GDI2, GGA1, GGA2, GGA3, GIMAP5, GIPC1, GIT1, GLO1, GNPTG, GOLIM4, GOLPH3, GOPC, GPER1, GPI, GRB2, GRIP1, GRIPAP1, GRK5, HAP1, HAX1, HDAC6, HERC5, HGS, HIP1R, HOOK1, HOOK3, HPS6, HPSE, IGF2R, INPP4B, INPP5F, IP6K1, IQGAP1, IST1, ITCH, ITSN1, ITSN2, KIF13A, KIF16B, KIF3B, KIF5A, KIF5B, KIF5C, KIR3DL1, KIR3DL2, LAMP1, LAMP2, LAMP3, LAMP5, LAMTOR1, LAMTOR2, LAMTOR3, LAPTM4A, LAPTM4B, LAPTM5, LASP1, LIMK1, LITAF, LMTK2, LRBA, LRP1, LRP2, LRRC59, LRRK1, LRRK2, LYST, LZTR1, M6PR, MAGEL2, MAL, MAL2, MAPK1, MAPK3, MARCHF2, MARCHF3, MARCKSL1, MCOLN1, MCOLN2, MCOLN3, MGRN1, MICALL1, MINK1, MLKL, MON1A, MON1B, MON2, MR1, MRC1, MREG, MSN, MSRA, MTM1, MTMR2, MTMR4, MTMR6, MTOR, MTSS1, MVB12A, MVB12B, MYO1C, MYO5A, MYO5B, MYO6, NAPA, NAPG, NBR1, NCKIPSD, NDP, NDRG1, NECAP2, NEDD4, NEDD4L, NEDD9, NEGR1, NEU3, NEURL4, NPC1, NPC2, NRP2, NSF, NSG1, NSG2, NUMB, NUMBL, OCRL, OPTN, OSBP, OSBPL1A, OSTM1, OTULIN, PACS1, PACSIN2, PAFAH1B1, PAK1, PARD3, PCSK9, PDCD6, PDCD6IP, PDZD8, PEPD, PHETA1, PI4K2A, PI4K2B, PI4KB, PIK3C2A, PIK3C3, PIK3R1, PIK3R4, PIKFYVE, PIP5K1C, PKD1, PKP4, PLA2G4E, PLA2G6, PLAA, PLD1, PLD3, PLD4, PLEKHB2, PLEKHF2, PLEKHM1, PLEKHM2, PLIN3, PLK1, PPARG, PPP1R21, PPT1, PRICKLE1, PRMT1, PRP4K, PSMA7, PTEN, PTPN23, PTPRO, RAB10, RAB11A, RAB11B, RAB11FIP1, RAB11FIP2, RAB11FIP3, RAB11FIP4, RAB11FIP5, RAB12, RAB13, RAB14, RAB15, RAB17, RAB1A, RAB20, RAB21, RAB22A, RAB24, RAB25, RAB27A, RAB27B, RAB29, RAB2A, RAB31, RAB32, RAB33B, RAB34, RAB35, RAB36, RAB38, RAB3B, RAB3C, RAB3IP, RAB40B, RAB40C, RAB4A, RAB4B, RAB5A, RAB5B, RAB5C, RAB6A, RAB6B, RAB7A, RAB7B, RAB8A, RAB8B, RAB9A, RAB9B, RABEP1, RABEP2, RABGAP1L, RABGEF1, RABIF, RAC1, RALA, RALB, RALGDS, RANBP2, RAP1A, RAP1B, RAP2A, RAPGEF2, RASGEF1B, RBSN, REP15, REPS1, RFFL, RGP1, RHEB, RHOA, RHOB, RHOBTB3, RHOD, RIC1, RILP, RIN1, RIN2, RIN3, RMC1, RND2, RNF11, RNF112, RNF115, RNF126, RNF167, RNF26, RNF41, ROR1, RRAD, RRAS, RUBCN, RUFY1, S100A10, S100A11, S100A9, SAMD9, SAMD9L, SBF2, SCAMP1, SCAMP3, SCRIB, SCYL2, SDC2, SEC13, SEC16A, SEC23A, SEC24B, SEMA4A, SEPTIN6, SEPTIN7, SEPTIN8, SEZ6L2, SGK1, SGMS1, SGSM1, SH3TC2, SHOC2, SLC11A2, SLC9A6, SLITRK5, SMAP1, SMAP2, SMURF2, SNAP25, SNAP29, SNAPIN, SNF8, SNX1, SNX10, SNX11, SNX12, SNX13, SNX15, SNX16, SNX17, SNX18, SNX2, SNX20, SNX21, SNX25, SNX27, SNX3, SNX4, SNX5, SNX6, SNX8, SNX9, SORCS1, SORCS2, SORL1, SPAST, SPG11, SPHK1, SPOPL, SPRED2, SQSTM1, STAM, STAM2, STAMBP, STAR, STARD3, STARD3NL, STX10, STX11, STX12, STX16, STX4, STX6, STX7, STX8, STYK1, SYNJ1, SYT3, SYTL2, SYTL3, SYTL4, TAMALIN, TANK, TBC1D10A, TBC1D10C, TBC1D12, TBC1D14, TBC1D15, TBC1D16, TBC1D17, TBC1D23, TBC1D5, TBC1D9, TFE3, TFEB, TGFBRAP1, THSD1, TIAM1, TLR5, TM9SF2, TMBIM1, TMCC1, TMED7, TMEM106B, TMEM127, TMEM175, TMEM192, TMEM87A, TMEM87B, TMEM9, TMF1, TOLLIP, TOM1, TOM1L1, TOM1L2, TP53, TPCN1, TPCN2, TRAFD1, TRAK1, TRIM27, TSG101, TSPAN9, TUBA1A, TWF1, UBAP1, UBE2O, UBE4B, UBR4, UBXN6, UNC119, UNC13D, UNC50, UNC93B1, USP10, USP20, USP32, USP33, USP50, USP7, USP8, USP9X, UVRAG, VAC14, VAMP2, VAMP3, VAMP4, VAMP5, VAMP7, VAMP8, VAPA, VAV2, VCP, VIPAS39, VPS11, VPS16, VPS18, VPS25, VPS26A, VPS26B, VPS28, VPS29, VPS33A, VPS33B, VPS35, VPS35L, VPS36, VPS37A, VPS37B, VPS37C, VPS37D, VPS39, VPS41, VPS45, VPS4A, VPS4B, VPS50, VPS51, VPS52, VPS53, VPS8, VTA1, VTI1A, VTI1B, WASHC1, WASHC2A, WASHC2C, WASHC3, WASHC4, WASHC5, WDFY1, WDFY2, WDR11, WDR72, WDR81, WDR91, WNK4, WNT3A, WWC1, YIPF2, YKT6, ZDHHC5, ZFYVE16, ZFYVE21, ZFYVE26, ZFYVE28, ZFYVE9, ZW10
Column: Table_1.XLSX-Sheet1-Gene_Symbol
Caption: ERGs were obtained after manually filtering the genes with a relevance score > 1 (**Supplementary Table 1**)  The list of endocytosis-related genes (ERGs)  Click here for additional data file

Paper: PMC8450508
